Source: Rummagene, which extracts columns of genes from supplementary tables. Genes are given as human symbols even where the study used another organism, and not in the table's order.

Genes (10): BDNF, COMT, DRD2, DRD3, DRD4, NRXN3, OPRD1, OPRK1, OPRM1, SLC6A4
Column: CN-18-578.nxml--Unnamed_0
Caption: **1**  Publications on gene variants associated with opioid use disorder (OUD) as related to diversity of study cohortDRD2DRD3DRD4OPRM1OPRD1KCNC1;KCNG2OPRK1BDNFNRXN3COMTSLC6A4

Paper: PMC7457418
